Source: Rummagene, which extracts columns of genes from supplementary tables. Genes are given as human symbols even where the study used another organism, and not in the table's order.

Genes (5): BACE2, CA3, CPLX1, OTX1, SPATA31H1
Column: 42003_2024_6207_MOESM4_ESM.xlsx-Supp_Data_7-Unnamed_5

Genes (326): A1BG, A4GALT, ACE, ACY1, ADA2, ADAM22, ADAM23, ADAMTSL1, ADSS1, AGT, AKR1C1, ALB, ALCAM, ALDH5A1, ALDOB, ANTXR1, ANTXR2, AOC1, AOC2, APCS, APOA5, APOC3, APOE, APOL1, APOM, ARFGAP1, ART3, B4GALT6, BCAN, BMP1, BOC, BPIFA2, BPNT2, C14orf93, C1QTNF5, C1orf162, C4BPA, C5, C9, CACNA2D3, CADM2, CD109, CD200, CD248, CD300A, CD46, CD48, CD55, CD59, CD93, CDH3, CDH5, CES1, CFI, CHL1, CHRDL1, CHST15, CHST9, CKAP2, CLEC3B, CLIC5, CLMP, CNTN1, COL15A1, COL28A1, COMP, COPS2, CPB2, CPN2, CRABP2, CRIP1, CRP, CRTAM, CRYZL1, CSF1R, CST3, CST6, CTSF, CTSO, CYP3A4, DCLK1, DCP1A, DCUN1D1, DCUN1D5, DDR2, DEFB1, DIPK1C, DLK2, DLL4, DNER, DSC2, DSG2, ECM1, EFEMP1, EFNA2, EFNA4, EFNA5, EFNB2, EFS, EGFLAM, EHMT2, EMILIN3, ENPP5, ENTPD1, EPHA2, EPHA4, EPHA5, EPHB2, EPHB4, EPHB6, ERBB3, ESM1, F10, F2, F7, F9, FADD, FAM20A, FAP, FAS, FBLN1, FBP1, FCGR3B, FGFBP1, FGFR1, FGL1, FLRT2, FLRT3, FMOD, FOLR2, FSTL1, FSTL3, GALE, GAS1, GAS6, GCKR, GGH, GHR, GLIPR2, GLTPD2, GM2A, GPNMB, GSN, HAVCR2, HERC5, HP, HS6ST2, HS6ST3, HSPB6, IGDCC4, IGF1R, IGFBP1, IGFBP2, IGLON5, IGSF3, IL11RA, IL15RA, IL18BP, IL6ST, INHBA, INHBC, JPT1, KIR3DL1, KLKB1, KREMEN1, KRT19, L1CAM, LEAP2, LECT2, LEPR, LILRB2, LMAN2, LOC102724197, LRIG1, LRP11, LRRC32, LRRC4C, LRRK2, LSAMP, LTBP4, LUM, LYVE1, MANSC1, MARCKSL1, MBL2, MDGA2, METTL1, MFAP2, MFGE8, MMP2, MMP3, MRC2, MRPL21, MXRA7, MXRA8, MYOC, NAB1, NAP1L2, NBL1, NCAM1, NCAM2, NDUFB11, NEFL, NEGR1, NEO1, NEURL4, NLRP4, NOTCH1, NOTCH3, NOTUM, NPTN, NPW, NRCAM, NRP1, NRP2, NRXN3, NTM, NTRK2, NUCB1, NXPH3, OAF, OGN, OPCML, PAPPA, PARP16, PCDH10, PCDHB10, PCDHGA10, PCDHGC3, PCYOX1, PEAR1, PLA2G12B, PLAU, PLAUR, PLG, PLXNA1, PLXNB2, PLXND1, PMEL, POSTN, PPIC, PRG2, PRLH, PROS1, PRSS3, PRSS8, PTK7, PTPRD, PTPRS, RB1, RGMA, RGMB, RNASET2, ROBO2, ROR1, ROR2, RSPO1, RSPO3, RXFP1, SCARA5, SCARF2, SCG3, SCUBE1, SELENOM, SELENOS, SELL, SELPLG, SEMA4D, SEMA6A, SEMA6B, SEMA7A, SERPINA1, SERPINA11, SERPINB13, SERPIND1, SEZ6L, SFRP4, SHBG, SIGLEC12, SLC35G2, SLITRK1, SLITRK4, SLITRK5, SLITRK6, SMPD1, SOCS3, SPA17, SPINK5, SPINT1, SSR1, ST6GALNAC6, SULF2, SYTL4, TFF1, TGFBR3, THBS3, THSD1, THSD7A, TIMD4, TIMP1, TIMP2, TINAGL1, TMCC3, TMEM132A, TMEM132D, TNFAIP6, TNFRSF13C, TNFRSF19, TNFRSF1A, TNFRSF1B, TNFRSF21, TOM1L1, TP53I11, TPMT, TPPP2, TRABD, TWSG1, UNC5B, UNC5D, UST, VASN, VOPP1, VPS29, WFDC2, WFIKKN1, WNT5A
Column: 42003_2024_6207_MOESM4_ESM.xlsx-Supp_Data_9-Unnamed_6

Genes (180): ACAA1, ACY1, ADGRB3, ADGRD1, ADGRE5, AGT, APOD, AREG, ARHGEF1, ATG16L1, ATP5IF1, BOC, BSG, C8B, CA12, CA4, CACNB3, CC2D1A, CCL5, CCN1, CCN2, CD109, CD226, CD34, CD58, CD59, CD93, CD99, CDH3, CDH5, CDH6, CEACAM16, CFB, CHI3L1, CILP, CIRBP, CKAP4, CLEC1A, CLEC1B, CLIP2, CLMP, CLSTN2, CMC1, CMIP, CNTN1, CNTN2, COQ7, CRLF1, CTHRC1, CTSD, CTSF, CX3CL1, DLL1, DNAJA2, DNAJB1, DNAJC6, DOK1, DSG2, DSG3, DSG4, EBAG9, ECHDC3, EHD3, EIF2AK2, EIF4B, EIF4G1, ENO3, ENPP2, ENPP5, ENTPD5, EPHA2, EPHB6, ERBB3, ERBIN, F2, F3, FASLG, FGD3, FGFBP1, FLT3, FST, GGT1, GPRC5C, HS6ST2, IFNGR1, IGFBP6, IGFBPL1, IGSF3, IL17RB, IL3RA, IRAK4, IST1, ITGA11, ITGAV, JAM2, KAZN, KIAA0319, KLK8, L1CAM, LAT2, LDLRAP1, LEP, LEPR, LIFR, LRRN1, LYPD3, MAMDC4, MAN1A2, MANSC1, MFGE8, MGLL, MITD1, MVK, MYDGF, MYH9, NAGK, NDUFB7, NOTCH1, NOTCH3, NTRK2, OMD, OPHN1, PALM, PCBP2, PCOLCE, PDGFRA, PDLIM7, PHACTR2, PHOSPHO1, PI16, PLTP, PLXNB2, PON3, PPP1CC, PRRT3, PRSS8, PTGDS, PTPRS, RAB11FIP3, RAB33A, RGMA, RNASE4, RNF5, ROBO2, ROR1, SAA4, SBSN, SCN4B, SERPINH1, SEZ6L2, SHMT1, SLITRK6, SOD3, SORD, SORT1, SPARCL1, STAT5B, SUMF2, SUSD1, SUSD4, SUSD5, SYTL4, TACC3, TBCC, TGFBI, TGFBR2, THY1, TMED8, TMEM106A, TNFRSF19, TNFRSF21, TNFSF10, UFD1, UPB1, USP25, VASN, XG, XPNPEP2, YES1, YTHDF3
Column: 42003_2024_6207_MOESM4_ESM.xlsx-Supp_Data_9-Unnamed_23

Paper: PMC11053069
